Paper: PMC11394815
Gene lists read by software from the paper's tables and supplementary files (Rummagene). Names were converted to human gene symbols, whatever the organism studied; row order is not kept.

Column: ijms-25-09353.nxml-Table_1-HGNC_Gene_ID
Genes (97): KRT2, MTCL1, HBA1, G3BP1, RPS3A, COL1A2, ACTA2, TRIM28, IDH1, KRT1, RRP12, SCLT1, TGM2, KHSRP, PSMD11, GRHPR, GRN, TGM4, PTK7, COL1A1, AKAP9, NAGA, PDE5A, DHRS7, HDLBP, HSPD1, PRKAR1A, HSPA5, PDCD6, SERPINE2, PLS3, HBB, RBM6, NARS1, VDAC1, HELZ, LCP1, HSPA4L, APC, ITGAV, PKLR, BTD, MT-CO2, HSP90B1, HNRNPUL1, KRT9, EPB41L2, IKBIP, NNT, HM13, ACTB, EPHA6, EIF5, MATR3, EIF4H, RBBP4, ALDH2, COL6A1, KRT14, AHSG, FSTL1, TM9SF3, MARCKS, NUCB2, CNTRL, SLC25A11, LRPPRC, KRT10, FKBP9, KIF5A, DNAJA1, SEPTIN7, PCNX3, USP5, MRC2, KDM5B, PALLD, TARDBP, RAB14, ITSN1, SSR1, PLXNB2, PTBP1, VDAC2, FAM114A1, ALB, ERH, LTF, HSPA1B, WARS1, AK2, PPME1, HSPA4, GLS, RPS15, RAP1GDS1, PSMA7
